Paper: PMC6991666
Source: Rummagene, which extracts columns of genes from supplementary tables. Genes are given as human symbols even where the study used another organism, and not in the table's order.

Column: JCMM-24-1640-s003.xlsx-Positively_correlated_mRNAs-gene
Caption: as one of the predicted microRNAs targeting EZH2 by bioinformatics analysis (Figure 5E, Appendix **S3**)  Click here for additional data file
Genes (122): ABCA8 ACHE ADCY8 AJAP1 ANXA8 ANXA8L1 APLN APOA4 ARGFX ARSI ASCL4 AZGP1 BARX2 BIRC7 BMP10 BMPER C1orf87 CCDC60 CD177 CDH9 CDK15 CFAP47 CFTR CNTNAP5 CSH2 CTAG1B CTAG2 CTSE CTXN3 DEFA1B DLL3 DNAH2 DYNAP EN2 EYA1 FAM163A FOXC2 FOXF1 FOXL1 FREM2 GABRR1 GDA GPRC6A GSX1 HBM HOXC10 HOXC8 HSPA12A IGDCC4 KLHL33 KRT16 KRT77 LAMB4 LAMC3 LGR5 LGSN MEGF10 MLPH MYO18B NDST4 NKAIN1 NKAIN4 NKX2-5 NOS1 NOVA1 NOX3 NRG1 OR4F5 OR5AU1 PCDH10 PEG10 PIWIL1 PNCK PNLDC1 PNMA5 POU1F1 POU3F3 PRDM14 PRG3 PRKAA2 PRKG1 PRKG2 PRSS1 PRSS3 PSMA8 PTH2 RASAL1 RASL12 RBMY1A1 RNF17 RPS6KA6 RUNX1T1 SAG SALL3 SBK2 SEC14L4 SHOX2 SIX3 SIX4 SLC1A6 SLC34A1 SORCS1 SP9 SPATA31C1 SPATA31E1 SPMIP5 ST18 STEAP2 TAFA5 TDRD12 THSD7A TLL2 TMEM196 TMEM212 TMPRSS3 TNN TPO TREM2 VGLL3 VWA2 WSCD2 ZNF385D

Column: JCMM-24-1640-s003.xlsx-Negatively_correlated_mRNAs-gene
Caption: as one of the predicted microRNAs targeting EZH2 by bioinformatics analysis (Figure 5E, Appendix **S3**)  Click here for additional data file
Genes (406): AADAC ABCC3 ABLIM3 ACADL ACE2 ACTG2 ADAMDEC1 ADAMTS12 ADAMTS2 ADAMTS20 ADAP2 ADGRE1 ADGRE3 ALKAL2 ANKFN1 ANKRD34B ANOS1 APOBEC3A AQP9 ARHGAP29 ARSF ATP1B4 ATRNL1 AVPR1A B3GALT1 B4GALNT1 B4GALNT4 BBOX1 BCAN BMERB1 BMP2 BPIFB4 C1QA C1QB C1QC C2 C4BPA C5AR1 C6orf141 CABP4 CACNA1B CACNA2D1 CACNG6 CACNG8 CADM1 CASP5 CASR CCDC85A CCKBR CCL23 CCL7 CCN2 CCR1 CD14 CD163 CD207 CD300E CD70 CDC42EP1 CDH10 CDH18 CDH6 CDKN2B CDO1 CEACAM16 CELA2A CELA2B CES1 CFHR3 CGA CHMP1B CHST15 CHST8 CLCA1 CLEC2A CLEC7A CLSTN2 COL11A1 COL20A1 COL21A1 COL25A1 CPM CPNE4 CRHR2 CT45A6 CTNNA2 CTSL CTSV CX3CR1 CXCL10 CXCL11 CXCL16 CXCL9 CYP19A1 CYP1B1 DAAM2 DBX2 DCAF4L2 DCHS2 DGKB DGKI DKK1 DKK2 DMKN DMRT3 DNAJC5B DOK5 DPPA2 DPYSL5 DSCAML1 DUSP26 ECEL1 ELFN2 EMX2 EPB41L3 EPHA3 EPHA5 EPHB2 EPS8L3 EPYC ESRP1 FABP6 FAM135B FAM3B FBP1 FCGBP FCGR2C FCGR3A FER1L6 FEZ1 FFAR2 FGL2 FIGN FN1 FOLR2 FOXC1 FOXL2 FOXL2NB FPR1 FSTL5 FZD8 GABRA1 GABRA2 GABRG1 GABRG2 GABRQ GCKR GDF2 GNA14 GNG4 GPC3 GPC4 GPR158 GPR20 GPR25 GRIK2 GRM4 GSTM3 GULP1 HBE1 HCN1 HIF3A HK3 HMOX1 HMSD HMX2 HMX3 HOXB8 HPSE2 HRC HS6ST3 HSPA6 HTR2C HTR7 HYAL4 IFI27 IGFL2 IGSF1 IL1R2 INSRR ITLN2 KCNA7 KCNC3 KCND2 KCNE1 KCNF1 KCNH6 KCNJ2 KCNJ3 KCNK1 KCNT2 KIAA1210 KIAA1549L KLHL1 KLHL4 KRT23 KRT4 KRT7 KRT79 L1TD1 LAMA2 LCE5A LDLRAD3 LGALS2 LGR6 LHCGR LHX9 LILRA1 LILRA3 LILRA5 LILRA6 LILRB1 LILRB2 LILRB3 LPAR3 LRATD1 LUM LYPD2 LYVE1 MAFB MAGEA1 MAGEA6 MAGEC1 MAGEC3 MAGI1 MAOB MARCO MECOM MEIS3 MFAP2 MGARP MLXIPL MMP7 MNX1 MROH2B MS4A14 MS4A7 MSR1 MSX2 MT1H MT3 MYO16 NCKAP1 NEBL NEK10 NLGN4Y NMU NOL4 NPAP1 NPAS3 NPY2R NR4A1 NTM NTN4 NTNG1 OLAH ONECUT1 ONECUT2 OR5P2 OR5P3 OR6T1 OR8D4 OSBPL6 OTOF OVCH2 PAX2 PCDH20 PCGF2 PCSK1N PCSK9 PDCL2 PDE10A PDK4 PENK PGC PHACTR3 PHF21B PI15 PI3 PID1 PLPP2 PLPPR1 PLPPR4 PNPLA3 POF1B POM121L2 PPARGC1A PPP1R17 PPP1R3A PPP4R4 PROX1 PRPH PRR32 PSAPL1 PTCHD4 PTGFR PTPN5 PTPRZ1 PVALB PWWP3B RBMS3 RNASE12 RND3 RNF113B ROBO2 ROR1 RP1 RTN1 RTP5 RYR2 RYR3 S100A7 SASH1 SCG2 SCGB3A2 SCGN SCIMP SDC2 SDC3 SDR16C5 SECTM1 SEL1L2 SEMA3D SGMS2 SH3GL3 SHISA9 SHISAL1 SHTN1 SIGLEC11 SIGLEC16 SIGLEC7 SLC10A2 SLC11A1 SLC30A8 SLC34A2 SLC5A12 SLC7A3 SLC7A7 SLC8A1 SMPDL3A SNAP91 SNCAIP SOX11 SPANXN3 SPATA22 SPOCK1 SPX SRGAP1 SSTR1 ST6GALNAC5 ST8SIA3 STATH STK32A STMN2 STUM SULT4A1 SYT17 SYT4 SYTL5 TACC2 TBC1D12 TBXT TCF23 TEK TFCP2L1 TGM7 THBS1 THSD4 TIMD4 TKTL1 TLE6 TLR8 TLX1 TMEFF2 TMEM176A TNK1 TNNT1 TP53INP2 TP53TG3B TRDN TRHDE TRNP1 TRPM4 TRPV4 TSPEAR TTLL2 TUBB8 UNC5A UNC5C VAT1L VCAN VIP VIT VMO1 VNN2 VSIG4 WDR72 WNK3 WNT7B WSCD1 WWC1 XKR4 ZMYND15 ZNF503 ZSCAN1 ZSCAN4
